Source: Rummagene, which extracts columns of genes from supplementary tables. Genes are given as human symbols even where the study used another organism, and not in the table's order.

Genes (10): CDK4, BRCA2, BCL2L11, BRCA1, ATM, AKT1, APC, AR, CCND1, CDK6
Column: 12885_2026_16913_MOESM1_ESM.xlsx-supplemental_table_2-Supplementary_table_2

Genes (10): CYP2D6, FGF3, ERBB3, FGF4, CDKN2A, CTNNB1, ERBB4, ESR1, FGF19, DPYD
Column: 12885_2026_16913_MOESM1_ESM.xlsx-supplemental_table_2-Unnamed_1

Genes (10): HRAS, FGFR3, FGFR1, JAK2, FGFR2, FLT3, KDR, IDH1, IDH2, JAK1
Column: 12885_2026_16913_MOESM1_ESM.xlsx-supplemental_table_2-Unnamed_2

Genes (10): NRG1, NTRK2, MTOR, NTRK1, NRAS, MAP2K1, MYC, NOTCH1, KIT, NF1
Column: 12885_2026_16913_MOESM1_ESM.xlsx-supplemental_table_2-Unnamed_3

Genes (10): TP53, SMAD4, RAF1, PTEN, STK11, PIK3CA, RB1, NTRK3, PDGFRA, UGT1A1
Column: 12885_2026_16913_MOESM1_ESM.xlsx-supplemental_table_2-Unnamed_4

Paper: PMC13810938
